Paper: PMC5834816
Source: Rummagene, which extracts columns of genes from supplementary tables. Genes are given as human symbols even where the study used another organism, and not in the table's order.

Column: fvets-05-00026.nxml--Scenario
Caption: tested by changing vaccination cost and/or market value of milk and slaughtered cattle (Table **2**)  Proposed scenarios for sensitivity analysis of benefit–cost ratioC1C2C3C4C5C6C7C8
Genes (6): C4A C3 C2 C7 C5 C6
